Source: Rummagene, which extracts columns of genes from supplementary tables. Genes are given as human symbols even where the study used another organism, and not in the table's order.

Genes (10): ADCY6, DNAJA4, FHL2, PDE8B, POPDC1, PRKAR1A, PTPN4, RCAN1, SORBS2, STING1
Column: v1.xml-Table_2-Salmon_Module

Genes (10): ADCY6, DHRS9, DNAJA4, FHL2, LAPTM4B, PDE8B, PRKAR1A, PTPN4, RCAN1, SORBS2
Column: v1.xml-Table_2-Unnamed_3

Genes (10): CPEB3, CPLX3, LRRN3, NEDD4L, NPPB, PRDX1, RCOR2, SGSM1, SOSTDC1, UCKL1
Column: v1.xml-Table_2-Unnamed_6

Genes (10): CPEB3, CPLX3, EEF2K, MMP11, NEDD4L, PRDX1, RCOR2, SGSM1, SOSTDC1, UCKL1
Column: v1.xml-Table_2-Unnamed_9

Paper: PMC3955718
